Gene lists read by software from the paper's tables and supplementary files (Rummagene). Names were converted to human gene symbols, whatever the organism studied; row order is not kept.

Genes (12): ACSL4 ANO6 GCH1 GPX4 LCN2 LPCAT3 OTUD1 SCD SLC7A11 SRSF9 STEAP3 TP53
Column: metabolites-12-00745.nxml--Ferroptosis-Related_Genes
Caption: ferroptosis inducer, making it a new potential choice for CRC therapy [80]. The following **Table 1**  Mechanisms of ferroptosis-related genes in CRCACSL4LPCAT3LCN2GPX4SLC7A11MiR-15a-3pSFRS9TP53SCD1Nrf2/HO-1GCH1TMEM16FSTEAP3OTUD1

Paper: PMC9414109
